Paper: PMC4490784
Gene lists read by software from the paper's tables and supplementary files (Rummagene). Names were converted to human gene symbols, whatever the organism studied; row order is not kept.

Column: elife06535s001.xlsx-Sheet1-Fig_1-source_data_1_Selectivity_profile_of_i-CDK9
Caption: using the KINOMEscan platform. Among the >400 kinases evaluated, only 9 (highlighted yellow in **Figure 1—source data 1**)  Selectivity profile of i-CDK9.DOI: http://dx.doi.org/10.7554/eLife.06535.004
Genes (344): AAK1, ABL2, ACVR1, ACVR1B, ACVR2A, ACVR2B, ACVRL1, AKT1, AKT2, AKT3, ALK, ANKK1, AURKA, AURKB, AURKC, AXL, BLK, BMP2K, BMPR1A, BMPR1B, BMPR2, BMX, BRAF, BRSK1, BRSK2, BTK, CAMK1, CAMK1D, CAMK1G, CAMK2A, CAMK2B, CAMK2D, CAMK2G, CAMK4, CAMKK1, CAMKK2, CASK, CDC42BPA, CDC42BPB, CDC42BPG, CDK11A, CDK11B, CDK13, CDK14, CDK15, CDK16, CDK17, CDK18, CDK2, CDK3, CDK5, CDK7, CDK8, CDK9, CDKL1, CDKL2, CDKL3, CDKL5, CHEK1, CHEK2, CHUK, CILK1, CIT, CLK1, CLK2, CLK3, CLK4, COQ8A, COQ8B, CSF1R, CSK, CSNK1A1, CSNK1A1L, CSNK1D, CSNK1E, CSNK1G1, CSNK1G2, CSNK1G3, CSNK2A1, CSNK2A2, DAPK1, DAPK2, DAPK3, DCLK1, DCLK2, DCLK3, DDR1, DDR2, DMPK, DSTYK, DYRK1A, DYRK1B, DYRK2, EGFR, EIF2AK1, EIF2AK2, EPHA1, EPHA2, EPHA3, EPHA4, EPHA5, EPHA6, EPHA7, EPHA8, EPHB1, EPHB2, EPHB3, EPHB4, EPHB6, ERBB2, ERBB3, ERBB4, ERN1, FER, FES, FGFR1, FGFR2, FGFR3, FGFR4, FGR, FLT1, FLT3, FLT4, FRK, FYN, GAK, GRK1, GRK4, GRK7, GSK3A, GSK3B, HCK, HIPK1, HIPK2, HIPK3, HIPK4, HUNK, IGF1R, IKBKB, IKBKE, INSR, INSRR, IRAK1, IRAK3, IRAK4, ITK, KDR, KIT, LATS1, LATS2, LCK, LIMK1, LIMK2, LRRK2, LTK, LYN, MAK, MAP2K1, MAP2K2, MAP2K3, MAP2K4, MAP2K5, MAP2K6, MAP2K7, MAP3K1, MAP3K10, MAP3K11, MAP3K13, MAP3K15, MAP3K19, MAP3K2, MAP3K20, MAP3K3, MAP3K4, MAP3K5, MAP3K6, MAP3K9, MAP4K1, MAP4K2, MAP4K3, MAP4K4, MAP4K5, MAPK1, MAPK10, MAPK15, MAPK3, MAPK7, MAPK8, MAPK9, MAPKAPK2, MAPKAPK5, MARK1, MARK2, MARK3, MARK4, MAST1, MATK, MELK, MERTK, MET, MINK1, MKNK1, MKNK2, MST1, MST1R, MTOR, MUSK, MYLK, MYLK2, MYLK4, MYO3A, MYO3B, NEK1, NEK11, NEK2, NEK3, NEK4, NEK5, NEK6, NEK7, NEK9, NIM1K, NLK, NTRK1, NTRK2, NTRK3, NUAK1, NUAK2, OSR1, PAK1, PAK2, PAK3, PAK4, PAK5, PAK6, PDGFRA, PDGFRB, PDPK1, PHKG1, PHKG2, PI4KB, PIK3C2B, PIK3C2G, PIK3CA, PIK3CB, PIK3CD, PIK3CG, PIM1, PIM2, PIM3, PIP4K2B, PIP4K2C, PIP5K1A, PIP5K1C, PKMYT1, PKN1, PKN2, PLK1, PLK2, PLK3, PLK4, PRKCD, PRKCE, PRKCH, PRKCI, PRKCQ, PRKD1, PRKD2, PRKD3, PRKG1, PRKG2, PRKX, PTK2, PTK2B, PTK6, RAF1, RET, RIOK1, RIOK2, RIOK3, RIPK1, RIPK2, RIPK4, ROCK1, ROCK2, ROS1, RPS6KB1, SBK1, SGK3, SIK2, SIK3, SLK, SNRK, SRC, SRMS, SRPK1, SRPK2, SRPK3, STK10, STK11, STK16, STK17A, STK17B, STK24, STK25, STK26, STK3, STK32A, STK32B, STK32C, STK33, STK35, STK36, STK38L, STK39, SYK, TAOK1, TAOK2, TAOK3, TBK1, TEC, TEK, TESK1, TGFBR1, TGFBR2, TIE1, TLK1, TLK2, TNIK, TNK1, TNK2, TNNI3K, TRPM6, TSSK1B, TTK, TXK, TYRO3, ULK1, ULK2, ULK3, VRK2, WEE1, WEE2, ZAP70
